Paper: PMC7181755
Source: Rummagene, which extracts columns of genes from supplementary tables. Genes are given as human symbols even where the study used another organism, and not in the table's order.

Column: 41419_2020_2476_MOESM10_ESM.docx-5-Protein
Caption: Supplementary Figure Legends
Genes (10): CD9, CKAP4, CLIP3, GAP43, GRK6, GSDME, HRAS, NRAS, RGS4, RHOB
